Paper: PMC11050435
Gene lists read by software from the paper's tables and supplementary files (Rummagene). Names were converted to human gene symbols, whatever the organism studied; row order is not kept.

Column: ijms-25-04486.nxml-Table_2-Gene
Genes (5): GRID1, IL1RAP, TRIM8, ARMC5, MAP4K5
